Paper: PMC8536594
Source: Rummagene, which extracts columns of genes from supplementary tables. Genes are given as human symbols even where the study used another organism, and not in the table's order.

Column: 5_2021_Article_635.nxml--Gene
Caption: Out of **3**  Patients with pathogenic or likely pathogenic genetic variantsUNC13Drs764196809rs776737156ndzur Stadt et al. (2006)PRF1Maxwell et al. (2016) and Pronicka et al. (2016)XIAPSH2D1AMAGT1MVK
Genes (6): SH2D1A, MVK, MAGT1, UNC13D, PRF1, XIAP

Column: 5_2021_Article_635.nxml--Phenotype
Caption: Out of **3**  Patients with pathogenic or likely pathogenic genetic variantsUNC13Drs764196809rs776737156ndzur Stadt et al. (2006)PRF1Maxwell et al. (2016) and Pronicka et al. (2016)XIAPSH2D1AMAGT1MVK
Genes (9): FHL3, XIAP, ITK, LYST, MAGT1, FHL5, NLRC4, FHL2, STX11
